Gene lists read by software from the paper's tables and supplementary files (Rummagene). Names were converted to human gene symbols, whatever the organism studied; row order is not kept.

Genes (47): KIF11 SRGAP1 HTRA3 BMAL2 PLEKHG2 BMP6 FAM222A ZNF695 HAS2 PRR11 MTCL1 AKR1C2 CDK5R1 COL10A1 STMN1 SEMA3A SLC7A11 DEPDC1B STC2 PDE10A ADCY5 IQGAP3 ALPK3 PTGS2 FGA IGFBP5 CTSV RGS2 TNFSF4 MEST OPN3 CYP4F3 DLGAP5 C8orf76 KIF1A CA12 GCLC TMEM45A CTNND2 RASD2 GINS4 EIF5A2 CDK6 MAD2L1 COL12A1 MYEOV LGI2
Column: can-22-0240_table_s4_suppst4.xlsx-can_miR-101-3p-Table_S4_Dysregulated_genes_supplied_with_predicted_targets_for_the_selected_case_studies; can-22-0240_table_s4_suppst4.xlsx-can_miR-101-3p-Unnamed_11; can-22-0240_table_s4_suppst4.xlsx-can_miR-101-3p-Unnamed_13
Caption: Click here for additional data file

Genes (55): CXCL6 CPS1 FGA KIF11 UCK2 PTGS2 GREM1 TNFSF4 MYCN CHST11 GPR176 SLC9B2 COL12A1 KIF14 VCAN PHACTR3 CD109 ASAP2 CTSV ASPN MT1A CACNA2D1 ERO1A DKK1 SLC16A14 SLC2A1 GCLC OPN3 POSTN NID2 ANO1 DSG2 DSC2 CDK6 BMAL2 COL5A2 E2F8 PRR11 PTHLH CCNB1 SACK1D EIF5A2 COL10A1 CYP24A1 HTRA3 SRGAP1 ADAM12 CEP55 MXRA5 GPC6 THBS1 BCAS1 PLA2G4A STC1 ZNF695
Column: can-22-0240_table_s4_suppst4.xlsx-shifted_miR-101-3p-gene_name; can-22-0240_table_s4_suppst4.xlsx-shifted_miR-101-3p-hgnc_id; can-22-0240_table_s4_suppst4.xlsx-shifted_miR-101-3p-Gene_Name
Caption: Click here for additional data file

Genes (56): CDCA2 GINS4 WDR76 FRMD3 ELOVL7 JPH1 CLEC7A FBXO5 AQP9 GINS1 USP18 RAD54B PLCH1 DEPDC1 LAPTM4B SNX10 SGO1 MTHFD2 MTSS1 KIF14 E2F2 GBP4 CHEK1 ANKRD22 MCM6 FZD6 DDX60 NUDCD1 CMPK2 KIF11 OAS2 PPP1R14C CDC25C MSR1 CENPN SMOC1 STAT1 UBE2C SACK1B BMAL2 CXCR6 NIPAL1 TFCP2L1 USP1 CXCL9 ART3 KIF21A KIF23 SGO2 EN1 AARD SLITRK6 TAF4B TFEC SNTB1 CEACAM6
Column: can-22-0240_table_s4_suppst4.xlsx-can_miR-381-3p-gene_name; can-22-0240_table_s4_suppst4.xlsx-can_miR-381-3p-hgnc_id; can-22-0240_table_s4_suppst4.xlsx-can_miR-381-3p-Gene_Name
Caption: Click here for additional data file

Genes (84): C21orf91 GRIA2 TAP2 IFI44L MASTL FPR3 MMS22L NCAPG RAD54B SLC7A1 FRMD3 ORM2 KIF11 PHF20L1 MAP3K21 ADA2 RSAD2 OLR1 ORM1 TNFSF13B KIF14 PAICS BCL11A CDCA7 ADGRE2 SLC1A2 PAG1 CCDC117 TMSB15A RFWD3 TFRC CCDC77 FYB1 SYT13 FCGR3B CXCL9 HMGB3 CENPE LRP8 PPP2R2C ITGB7 GABRP PRR11 LRRC8B CA13 CD247 CTSC NUDCD1 CDK6 ADGRG6 KLK6 ERVMER34-1 ZIC1 AMER1 TPD52 CD86 ECT2 LILRB4 MTSS1 GPRIN3 CTPS1 NPR3 SGO1 GBP1 MYBL1 C9orf40 FCGR3A GBP5 SPIB CD3E TCF19 OAS2 GNG4 ME2 CENPL RRM2 CD8A TSPYL5 PTPN7 DEK PEG10 IKZF3 LYN ELOVL7
Column: can-22-0240_table_s4_suppst4.xlsx-edited_miR-381-3p-gene_name; can-22-0240_table_s4_suppst4.xlsx-edited_miR-381-3p-hgnc_id; can-22-0240_table_s4_suppst4.xlsx-edited_miR-381-3p-Gene_Name
Caption: Click here for additional data file

Paper: PMC9574374
